Paper: PMC11220363
Gene lists read by software from the paper's tables and supplementary files (Rummagene). Names were converted to human gene symbols, whatever the organism studied; row order is not kept.

Column: JCMM-28-e18522-s003.xlsx-Sheet1-Gene_Symbol
Genes (1029): AAR2, ABCB6, ABCE1, ABHD18, ABHD5, ABI1, ACTN2, ACVR2A, ACVR2B, ADAM12, ADAM19, ADAM22, ADAM23, ADAMTS10, ADAMTS17, ADAMTS18, ADAMTS19, ADAMTS2, ADAMTS6, ADAMTS7, ADAMTS9, AFAP1L1, AFF4, AGO1, AGPAT4, AICDA, AIMP2, AK1, AK4, AKAIN1, AKAP13, AKAP5, AKT2, AKT3, AMER1, AMMECR1L, AMOT, ANKRD13B, ANKRD13C, ANKRD27, ANKRD52, ANKRD60, ANTXR2, AOPEP, AP1G1, AP3M1, AP4E1, APOOL, AQP4, AR, ARF5, ARFGEF2, ARHGEF10, ARID1B, ARK2C, ARL17A, ARL4A, ARMC8, ARNT, ARPP19, ARRDC3, ARSF, ARVCF, ASAP2, ASPH, ASXL3, ATAD2B, ATP1B4, ATP2B4, ATP5MC1, ATP6V1A, ATRN, ATXN3, B3GNT5, BACE1, BACH2, BAK1, BCCIP, BCL11B, BCORL1, BIRC2, BIRC6, BKGD, BLMH, BLTP3A, BMF, BRD3, BRD4, BRINP1, BRINP2, BRWD1, BRWD3, BTG2, C10orf67, C11orf87, C1QTNF6, C21orf91, C2CD4A, C2orf68, C5orf15, C5orf24, C9orf72, CA3, CACFD1, CACNA1A, CACNA1B, CACNA1C, CALCR, CALM3, CALU, CAMK2G, CAMK4, CAMSAP2, CAND1, CAPRIN1, CARD18, CASP3, CASZ1, CAV2, CBX1, CBX5, CBX6, CCDC117, CCDC138, CCDC81, CCDC88A, CCN4, CCNA2, CCND2, CCNI2, CCNJ, CCNL2, CCNT2, CCNYL1, CCSAP, CCSER2, CD276, CDC23, CDC42, CDC42BPA, CDC42SE1, CDC7, CDCA4, CDK6, CEACAM6, CECR2, CELF2, CEMIP, CENPS-CORT, CEP152, CEP68, CEP97, CFL2, CGGBP1, CHFR, CHIC2, CHMP6, CHRNB2, CHSY1, CILP2, CLCN5, CLDN1, CLEC2D, CLEC2L, CLEC7A, CLHC1, CLK2, CLMN, CLOCK, CMPK1, CNOT8, CNR1, COL11A1, COL15A1, COL19A1, COL1A1, COL1A2, COL21A1, COL22A1, COL25A1, COL27A1, COL2A1, COL3A1, COL4A1, COL4A2, COL4A3, COL4A4, COL4A5, COL4A6, COL5A1, COL5A2, COL5A3, COL6A1, COL6A2, COL6A3, COL6A6, COL7A1, COL9A1, COLGALT2, COMMD2, CORT, CPEB3, CPM, CPNE8, CPS1, CPSF7, CREB5, CREG1, CRISPLD1, CRMP1, CRYBG1, CSGALNACT2, CSRNP2, CSTB, CTCFL, CTDSPL2, CTNNBIP1, CTNND1, CTPS1, CUEDC1, CX3CL1, CYBRD1, DAAM1, DAAM2, DAG1, DAZL, DBT, DCAF12, DCAF12L1, DCAF7, DCLK1, DCLK3, DCP2, DCUN1D4, DCX, DDX3X, DDX3Y, DDX46, DDX6, DENND1B, DENND4A, DENND6A, DGKD, DGKH, DGKK, DICER1, DIO2, DIP2C, DLG2, DNAH14, DNAJB11, DNAJB7, DNM3, DNMT3A, DNMT3B, DOLPP1, DOT1L, DPP4, DPYSL2, DPYSL3, DPYSL5, DRD1, DRP2, DSG3, DTWD2, DTX4, DVL3, DYM, DYNLT1, E2F7, EDC3, EFNA5, EHD2, EIF3J, EIF4E2, ELF2, ELN, ELOVL4, EML4, EML5, EML6, EMP1, ENHO, ENPP2, ENTPD7, EOMES, EPC1, EPHB2, EPHB3, ERC1, ERCC6, ERLIN2, ERP44, ETV4, ETV6, F11R, FAM13B, FAM167A, FAM168B, FAM193B, FAM241A, FAM3C, FBN1, FBRS, FBXL20, FBXW7, FBXW9, FEM1B, FER, FERMT2, FGA, FGD4, FKBP4, FKBP5, FLVCR2, FNDC5, FOS, FOXJ2, FOXO3, FOXO4, FRAS1, FRAT2, FREM1, FREM2, FRMD4A, FRS2, FSCN1, FSTL1, FYN, GAB1, GABRP, GALNT2, GARIN1A, GARRE1, GAS7, GCSH, GGCT, GID4, GID8, GIT2, GLE1, GLIS2, GNB4, GNG12, GNG2, GOLGA7, GPAM, GPATCH2, GPATCH2L, GPCPD1, GPR161, GPR37, GPX7, GRAMD1B, GRAP2, GRIA3, GRIP1, GRM4, GSK3B, GSTA4, GTF3C3, GTF3C4, GTPBP2, GXYLT2, HAL, HAND1, HAPLN1, HAPLN3, HAPSTR1, HAS3, HBEGF, HBP1, HDAC4, HECW1, HELZ, HIF3A, HINT3, HIP1, HLF, HMCN1, HMGCR, HMGCS1, HMGCS2, HMGN3, HNF4G, HNRNPF, HOOK3, HORMAD1, HPCAL4, HPGD, HRK, HS3ST3B1, HSPA14, HSPA4L, HTR6, HTR7, ICOS, ID1, IDE, IFFO1, IFFO2, IFI30, IGF1, IL18R1, IL1RAP, IL33R, IL36RN, ILDR2, IMMP2L, IMPDH1, INA, ING2, ING3, INO80D, INSIG1, IPO9, IQCJ-SCHIP1, IQUB, IREB2, ISG20L2, ISL1, ISLR2, ITGA11, ITGA6, ITGB1, JARID2, JAZF1, JMY, JOSD1, KALRN, KBTBD8, KCNA5, KCNC2, KCNIP2, KCNK10, KCTD1, KCTD15, KCTD20, KCTD3, KCTD5, KDM2A, KDM4B, KDM5A, KDM5B, KDM5D, KDM6B, KIAA1549, KIAA1549L, KIF24, KIF26A, KIF26B, KIF5B, KIFC2, KLF12, KLF4, KLF7, KLHDC3, KLHL25, KLHL28, KLHL8, KMT5B, KMT5C, KNOP1, KPNA1, KPNB1, KREMEN2, KRTAP5-5, LAMA2, LAMC1, LAMTOR1, LARP4, LARP4B, LASP1, LCORL, LDLRAD3, LDLRAD4, LDLRAP1, LENG9, LEP, LGI3, LIF, LILRA4, LIMS1, LIN7A, LMX1A, LOX, LOXL2, LOXL4, LPL, LRATD2, LRCH1, LRP6, LSM11, LYPLA1, LYSMD1, MACIR, MACROH2A1, MACROH2A2, MAFB, MAFG, MAGOHB, MAP2K6, MAP3K2, MAP4K4, MAP6, MAPK10, MAPKBP1, MAPRE1, MAPRE2, MARK3, MATCAP1, MATCAP2, MAU2, MBD5, MBTD1, MCL1, MDM2, MED12L, MED26, MED28, MEGF6, MEST, METAP2, MEX3B, MFAP3, MGA, MIB1, MIDEAS, MIER3, MINAR1, MLF1, MLIP, MLXIP, MMP24, MOB1A, MORF4L1, MORF4L2, MPZL3, MS4A6A, MSANTD3-TMEFF1, MSTN, MTMR4, MTX3, MUC22, MXD1, MXI1, MYBL2, MYCN, N4BP2, N4BP2L1, NAA40, NANOS1, NAP1L3, NAPB, NASP, NAT1, NATD1, NAV1, NAV2, NAV3, NCKAP5, NCOA3, NCOA4, NDN, NDRG4, NDST1, NEDD9, NEGR1, NEXMIF, NFAT5, NFATC3, NFIA, NFIC, NID1, NID2, NKAPD1, NKIRAS2, NKRF, NKTR, NLGN3, NLRX1, NOTCH2, NPAS3, NPAS4, NPM3, NRAS, NREP, NRSN1, NSD1, NTRK2, NUDT11, NUFIP2, NUP160, OSBP, OSBPL11, OSBPL3, OSBPL6, OSER1, OSTC, OTUB2, OTUD4, OTULIN, OXNAD1, OXR1, P2RX5, PAG1, PAIP2, PALM, PALM2AKAP2, PAN2, PAPOLG, PARG, PCDH17, PCDHA1, PCDHA10, PCDHA11, PCDHA12, PCDHA13, PCDHA2, PCDHA3, PCDHA4, PCDHA5, PCDHA6, PCDHA7, PCDHA8, PCDHA9, PCDHAC1, PCDHAC2, PCGF3, PCSK5, PCYT1B, PDGFB, PDGFC, PDGFRA, PDHX, PDIK1L, PDP2, PDPN, PDS5B, PER3, PEX5, PGAP1, PGAP2, PHACTR2, PHC1, PHF14, PHF21A, PHLDB3, PI15, PIAS2, PIK3CB, PIK3CG, PIK3R1, PIK3R3, PINX1, PITPNM2, PLAG1, PLCG2, PLEKHA1, PLEKHA8, PLEKHF2, PLGLB1, PLGLB2, PLP1, PLPPR4, PLSCR3, PLXNA1, PLXNC1, PMP22, POGLUT2, POLE3, POLR1D, POLR3E, POLR3H, POPDC1, PPIC, PPIP5K2, PPM1D, PPM1E, PPP1R13B, PPP1R15B, PPP1R3D, PPP4R3B, PPP6C, PRDM1, PRDM11, PRICKLE2, PRKAB2, PRKG1, PRKRA, PROM1, PROSER1, PRPF40A, PRR14L, PRR3, PRRC2C, PSMD7, PSME4, PTBP3, PTEN, PTP4A1, PTPN4, PTPRJ, PTPRK, PTX3, PURG, PXDN, PXYLP1, R3HDM4, RAB12, RAB15, RAB30, RAB3C, RAB40C, RAB6B, RALA, RALGPS1, RAP1A, RAP1GDS1, RAPGEFL1, RARB, RASAL2, RBAK, RCC2, RCOR1, REDIC1, REL, REPS2, RERE, REST, REV3L, RFLNB, RFX7, RFXAP, RGS1, RHOBTB1, RIC1, RIC8A, RIT1, RLF, RMND5A, RNASE13, RNASEL, RND3, RNF138, RNF19A, RNF217, RNF39, ROBO1, RORA, RPA1, RPL22, RPS6KA3, RRAS2, RTL10, RTL6, RUNX1T1, RYBP, SAMD13, SAMD4A, SAMTOR, SAP30L, SBF2, SCAI, SCAMP5, SCHIP1, SCLT1, SCML1, SCML2, SCN3B, SCYL2, SDK1, SEC11A, SEC23A, SEC24D, SEC31A, SELENOH, SEMA5B, SENP1, SERF1B, SERINC5, SERPINB9, SERPINH1, SESN1, SESTD1, SET, SETDB1, SETDB2, SFXN3, SGCB, SGCZ, SGK1, SGMS2, SH3BP5L, SH3GLB1, SH3GLB2, SH3PXD2A, SH3PXD2B, SH3RF3, SHISAL1, SHPRH, SHROOM2, SIAH3, SIDT1, SIDT2, SIKE1, SIRT1, SIX5, SKI, SLC16A1, SLC16A14, SLC16A7, SLC22A7, SLC25A13, SLC26A11, SLC29A2, SLC2A14, SLC2A3, SLC30A3, SLC31A1, SLC35B2, SLC36A1, SLC37A1, SLC43A2, SLC44A5, SLC5A8, SLC6A14, SLC7A6, SLC9C1, SLK, SMARCA2, SMCO1, SMIM17, SMPD3, SMS, SMTNL2, SNAP91, SNIP1, SNRK, SNX24, SNX8, SOCS7, SOWAHC, SOX12, SP1, SPARC, SPAST, SPDL1, SPEN, SPIN4, SPINT1, SPNS1, SPPL2B, SPRY4, SPSB4, SPTAN1, SPTY2D1, SRSF1, SRSF10, SRSF11, SS18L1, SSC4D, STAG2, STARD8, STAT3, STC1, STK35, STMN2, STMP1, STRN, STRN3, STRN4, STX16, STX17, STX1A, SUN1, SVIL, SWAP70, SYN2, SYPL2, SYT14, TADA2B, TAF11, TAF5, TANC1, TCF4, TDG, TDRKH, TENM3, TESPA1, TET1, TET2, TET3, TFAP2C, TFEB, TFEC, TGFB2, THAP2, THBS2, TIAM1, TIGAR, TIGD5, TIMM8B, TLCD3B, TLL1, TMEFF1, TMEM132A, TMEM135, TMEM151B, TMEM169, TMEM178B, TMEM183A, TMEM236, TMEM33, TMEM59, TMEM65, TMOD3, TMTC3, TNFAIP1, TNFAIP3, TNFRSF1A, TNFRSF9, TNRC18, TOMM20, TP53INP1, TP53INP2, TPK1, TRAF3, TRAF4, TRAF5, TRAFD1, TRAK2, TRIB2, TRIL, TRIM37, TRIM63, TRIM9, TSPAN14, TTC9, TUBB2A, TUBB2B, TUBD1, TXLNG, U2SURP, UBA3, UBE2H, UBE2K, UBFD1, UBN1, UBTD2, UBTF, ULBP2, ULK2, UNC13B, UPK1B, USP31, USP34, USP37, USP42, USP6NL, VANGL1, VASH1, VASH2, VCPKMT, VEGFA, VHL, VPS13C, VPS36, VPS37C, VTA1, WASF1, WBP1L, WDFY1, WDR26, WDR33, WDR41, WFDC3, WWTR1, XK, XKR4, XKR6, XKR7, XPO4, YBX3, YPEL2, YTHDF3, ZBTB10, ZBTB20, ZBTB34, ZBTB40, ZBTB41, ZBTB46, ZBTB47, ZBTB5, ZC4H2, ZDHHC21, ZDHHC5, ZER1, ZFP36L1, ZFP91, ZFX, ZFYVE26, ZHX1, ZHX3, ZKSCAN3, ZKSCAN4, ZKSCAN7, ZMIZ1, ZMYM2, ZMYM3, ZNF197, ZNF230, ZNF28, ZNF282, ZNF346, ZNF366, ZNF385C, ZNF438, ZNF445, ZNF469, ZNF507, ZNF512B, ZNF518B, ZNF577, ZNF639, ZNF704, ZNF783, ZNF862, ZSCAN25

Column: JCMM-28-e18522-s008.xlsx-Sheet1-Gene_Symbol
Genes (590): ABCC1, ABCD2, ABHD5, ACBD5, ACSL1, ACTN4, ACVR2B, ACYP2, ADAM12, ADAMTS5, ADCY3, ADGRA2, ADO, ADSS2, AEBP2, AFDN, AFG3L2, AGPS, AKAP12, AKAP19, ALCAM, ALG11, ALS2, AMOTL1, ANKHD1, ANKRD37, ANKS3, ANTXR1, AOPEP, APLN, ARF6, ARHGAP21, ARHGEF9, ARL6, ARMC2, ASB3, ASB8, ATP10A, ATP2B2, ATP6V1G3, ATXN3, BAZ1B, BCL2L11, BCLAF3, BLOC1S5, BPNT2, BSN, BTBD7, BTC, BZW1, C11orf71, C14orf39, C15orf61, C1QTNF3, C1orf53, C3orf38, C7orf25, C8orf44-SGK3, C9orf153, CA5B, CALCB, CALHM4, CALR, CAMKK1, CARNMT1, CAST, CBX3, CCDC126, CCDC150, CCDC198, CCDC59, CCNJ, CCNT2, CD1E, CDC37L1, CDC6, CDH11, CDK14, CDR2, CDS1, CDS2, CEBPB, CECR2, CELF4, CEP120, CEPT1, CHIC1, CHML, CHP1, CHRM5, CHURC1, CLASP1, CLEC9A, CLIC5, CMAS, CNGB1, CNOT11, CNOT6L, CNTD1, COA7, COL11A1, COMMD10, CORO1C, CPNE3, CRACD, CREB1, CREBRF, CRIPT, CRISPLD1, CTDSPL, CUL1, CUL4B, CXADR, CXCL1, CXCL13, CYFIP2, CYP1A1, CZIB, DCC, DCLK1, DCUN1D3, DCUN1D5, DDHD1, DDI2, DENND6A, DHFR, DIAPH2, DIO2, DIPK1A, DLG2, DNAH5, DNAJB12, DNAJC24, DNAL1, DNER, DYNC1I1, EARS2, EDIL3, EDNRA, EEA1, EIF2S1, EIF4E2, EIF4H, ELK4, ELOC, ELOVL2, EMC3, EMP1, ENPP4, EPHA6, EPPIN-WFDC6, ERBB4, ERI1, ERICH1, ESF1, ETV1, ETV6, ETV7, EVI2B, EXT2, FAM120B, FAM199X, FAM78B, FBXO31, FBXO36, FBXW2, FGD4, FGF7, FHIP2A, FIGN, FKBP1A, FLG2, FLRT3, FMNL2, FOXL1, FOXO1, FRS2, FUS, FYB1, FYB2, FYCO1, FZD8, G2E3, GABRA1, GABRR2, GAGE1, GAPT, GATA3, GATA6, GCNT2, GCSAM, GDAP2, GFM2, GLG1, GMCL1, GMEB2, GNG11, GNS, GOLIM4, GOLM2, GPATCH2, GPATCH2L, GPD2, GPR65, GRAMD1B, GRIK2, GRIK5, GRPEL2, H6PD, HABP4, HACD2, HADH, HAPLN1, HCAR1, HDDC2, HDX, HECW2, HERC1, HHLA2, HIPK1, HLA-F, HLCS, HNRNPH3, HOOK3, HS2ST1, HTR1B, IFT70A, IGF1R, IGF2R, IL22RA2, IL26, ILDR2, INHA, INO80D, INPP5A, INSR, IP6K2, IPO5, IQCK, IST1, ITGA5, ITPRID2, JUN, KANK2, KCNA1, KCNIP4, KCNJ13, KCNMA1, KCNQ3, KCNV1, KDM7A, KIAA0930, KICS2, KIFC3, KLF3, KLHL1, KLHL31, KLRD1, KMT2A, KPNA1, KPNA2, LACC1, LAMP3, LCE2B, LDLRAD4, LEPROT, LMBRD2, LONRF1, LPGAT1, LRP8, LSM14A, LYN, LZTFL1, MACIR, MAP3K15, MAP4K3, MATR3, MB21D2, MBD2, MBNL1, MBNL3, MCTS1, MED13L, MED17, MEF2C, MEST, METRN, METTL21C, METTL9, MEX3D, MFAP3, MGAM, MIA3, MITF, MLYCD, MMAA, MMP8, MOCS2, MPRIP, MRM3, MRPL19, MRPL30, MRPS25, MTFMT, MTRF1, MTRF1L, MYB, MYBL1, MYDGF, MYL1, MYO5B, MYOCD, MYRIP, MYT1L, NAAA, NANOS1, NAPEPLD, NCAM2, NDUFA10, NECTIN3, NEK2, NET1, NFAT5, NFATC3, NHEJ1, NIPAL1, NME9, NOSIP, NOTCH2NLA, NOVA1, NPAT, NR4A3, NRG4, NSD3, NT5E, NUFIP2, NUP155, NUP50, OAZ2, OGFRL1, OGN, OGT, OIT3, ONECUT2, OPA1, OPRM1, OPTN, ORC4, OTULIN, PAICS, PALLD, PAN3, PAQR3, PAX3, PAX5, PCDH11X, PCDH15, PCDHB6, PCNX1, PCP4, PDCD6IP, PDE10A, PDE1C, PDE7A, PDS5B, PDZD8, PFKFB2, PHACTR1, PHF2, PHF24, PHTF2, PIF1, PIGF, PIK3C2A, PIK3CA, PIK3CB, PIK3CG, PLA2R1, PLCG2, PLCXD3, PLRG1, PLXNA4, PMS2, PNKD, PNPLA8, POF1B, POLR1B, POLR1G, PPARGC1A, PPIL2, PPP1R21, PPP1R3D, PPP2R2D, PREX2, PRH2, PRKACB, PRKCA, PRKDC, PRPF18, PRR27, PSMA1, PSMF1, PTAR1, PTP4A2, PTPN1, PTPN21, PTPN3, PUDP, PURB, RAB12, RAB21, RAB7A, RALGPS2, RAP1GAP2, RAP2A, RASAL2, RBM12, RBM27, RBM3, RBM46, RBM47, RBMS3, RD3, REPS2, RGPD5, RHOQ, RICTOR, RLIG1, RNASEL, RNF11, RNF149, RNF180, RNF207, RNF32, ROR1, RORA, RPS23, RRM2, RXFP1, SAMD12, SAMTOR, SCAI, SDCBP, SEC24A, SEC62, SEL1L3, SEMA3A, SEMA6D, SERF1A, SERF1B, SFRP1, SGK3, SH3GLB1, SH3TC2, SIM1, SIRAL2, SIRT3, SLC11A2, SLC17A6, SLC1A2, SLC25A27, SLC2A13, SLC30A1, SLC35B4, SLC36A4, SLC5A3, SLC60A2, SLC7A14, SLCO4C1, SLFN5, SMAD5, SNTB2, SNX25, SOCS5, SORCS2, SOS1, SPACA1, SPAG1, SPCS3, SPOCK3, SPTLC2, SPX, SREK1IP1, SRFBP1, SRGAP2C, SRP19, SRR, SSTR1, ST6GALNAC5, STOML3, STON1, STON2, STRBP, STT3A, STYK1, STYX, TACC1, TAL1, TAS2R20, TBC1D19, TCAIM, TCF12, TECRL, TENM1, TENM2, TENT2, TESK1, TFAP4, TLE4, TLL1, TLR8, TMEM117, TMEM170B, TMEM178B, TMEM209, TMEM245, TMEM53, TMEM87B, TMEM88, TMF1, TMOD1, TMPRSS11D, TNFAIP3, TNKS2, TNNI1, TNPO1, TNPO3, TOMM5, TPBG, TPD52L2, TRAM1L1, TRMT6, TSLIG3B, TSPAN2, TSTD1, TWIST1, TXN2, TYW5, UACA, UBAP2L, UBE2D1, UBE2J1, UBN1, UBXN7, UNC80, USP39, USP47, UTP3, VAMP4, VASH2, VGLL3, VLDLR, VPS35, VPS53, VSTM2A, WAPL, WDR47, WWC3, WWOX, XPO1, YBX1, YTHDF2, YWHAZ, ZBTB10, ZBTB20, ZC3H12C, ZDHHC21, ZDHHC7, ZFAND4, ZMAT4, ZNF12, ZNF277, ZNF292, ZNF33A, ZNF430, ZNF449, ZNF48, ZNF493, ZNF501, ZNF549, ZNF559, ZNF582, ZNF704, ZNF708, ZNF737, ZNF81, ZNHIT6, ZSCAN2, ZSWIM6, ZW10

Column: JCMM-28-e18522-s007.xlsx-Sheet1-Gene_Symbol
Genes (412): AAK1, ABI3, ACOT13, ACOX3, ACP1, ACVRL1, ADAM8, ADARB2, ADAT3, ADCY1, ADCYAP1, ALDH1L2, ALPP, ANAPC10, ANKEF1, ANKRD33B, ANKRD52, ANKRD53, ANKS3, AP1M2, AP3S2, AP5Z1, APLN, AQP3, ARHGEF18, ARID3B, ARK2C, ARNT2, ARPIN-AP3S2, ASPNAT, ATP2B2, ATP2C1, BCL2L11, BEAN1, BRPF1, BSN, BTBD9, BUB1B-PAK6, C19orf84, C22orf23, CABP5, CABP7, CACNA1C, CAMTA1, CASK, CASP10, CASTOR2, CBFA2T2, CCDC68, CD2BP2, CD4, CD8A, CDC42SE1, CDCA4, CEP41, CFAP44, CHD5, CHRFAM7A, CHRNA7, CHRNG, CLCC1, CLCNKB, CLEC16A, CLIP2, CLPB, CMIP, CMKLR1, CNTNAP3B, COL25A1, COPS8, COTL1, CPEB3, CPSF6, CPTP, CRTAP, CTCF, CTDSPL, CTLA4, CUEDC1, CYP2S1, DCX, DDR1, DGKQ, DHCR24, DLK1, DLX6, DNAH17, DNAJA2, DNAJA4, DOK4, DPYSL5, DRC2, DRC7, DSTN, EAPP, EDA2R, EEF1AKMT4, EEFSEC, EFCC1, EIF5, EIF5A, EIF5AL1, ENG, ENTPD2, EPB41L3, EPC1, ERBB3, ERI3, ERVFRD-1, EXOC7, FAM163A, FAM3B, FAM43B, FBXL16, FBXO11, FBXO25, FBXO31, FBXW10B, FMN1, FOXK1, FOXN1, FXYD6, GABBR2, GIPC3, GLP2R, GLRX, GPATCH2L, GPR107, GPR3, GPR39, GPR63, GPT2, GRAP2, GSE1, HAGH, HIRIP3, HOXB9, HPCAL4, HSF5, IL1R1, ILRUN, IMP4, IQGAP1, ISX, JADE1, JADE2, JMJD6, JPH3, KATNB1, KCNH5, KCNIP3, KCTD7, KIAA0930, KIF21B, KLHL35, KLHL4, LARP1, LCN1, LDB1, LDLRAD1, LDLRAD2, LENG9, LHPP, LMF1, LMF2, LNX2, LRRC32, LZTS1, LZTS3, MAB21L1, MAGI1, MAP6D1, MAPK4, MBTD1, MCPH1, MDGA1, MECP2, MFN2, MGME1, MLLT1, MMAB, MOCS1, MORF4L2, MPZL2, MRAS, MSANTD3, MSL2, MSX2, MTNR1B, MUC15, MYEF2, MYLK2, MYO1C, MYO1D, NAA60, NATD1, NCOR1, NCS1, NECTIN1, NFASC, NFATC2, NFIX, NFYC, NHLH1, NIT1, NKAIN2, NMNAT2, NOTCH3, NPY, NR3C1, NSD3, NT5DC3, NTNG1, NTRK2, OLFML2A, ORAI2, OXCT1, P2RX1, P2RY2, PACS1, PAGR1, PAK6, PARN, PARVG, PAX3, PAX7, PCBP3, PCDH11X, PCMTD1, PDAP1, PDE4D, PDSS2, PHF11, PHF19, PHF24, PHF8, PHLDB1, PIP5K1C, PKIG, PKLR, PLAG1, PLEKHA8, PLEKHG4B, PLEKHM3, PLK2, PLXDC1, PLXDC2, PLXNA1, PML, PMM2, POLR2D, PPIE, PPIL2, PPM1H, PPM1J, PPM1L, PPM1M, PPME1, PPP1R37, PPP3R2, PRPF38A, PRUNE2, PTPN14, PTPRE, PTPRF, RAB22A, RAB6B, RABGAP1L, RARA, RAVER1, RBBP4, RCSD1, RGMA, RGSL1, RHOA, RIBC1, RIC3, RNF216, RNMT, ROR2, RPL28, RRBP1, RTF2, S100A11, SAMD11, SAMD12, SBF1, SBK1, SCN2A, SCUBE3, SDC3, SDK2, SDR16C5, SEC14L5, SEMA4G, SERF2, SETBP1, SETDB2-PHF11, SEZ6L, SFTPB, SGTA, SH3PXD2B, SHB, SIGLEC9, SIX5, SLC2A6, SLC2A8, SLC39A4, SLC45A2, SLC46A1, SLC6A17, SLIT2, SLU7, SMIM12, SMIM24, SMPD3, SNIP1, SNX11, SNX19, SOCS7, SOX7, SPAG8, SPINT1, SPN, SPRED3, SRSF2, SRY, STIM1, STK40, STON1, STUM, STX18, SUFU, SURF4, SYNDIG1L, SYNGR1, SYNJ1, SYT2, SYT5, SYT9, SZT2, TAB2, TAGLN, TAL1, TBC1D16, TCP10L, TDRKH, TFDP1, TGFA, TGOLN2, TIFAB, TJAP1, TLE1, TLX1, TMBIM1, TMCC3, TMEM132B, TMEM231, TMEM94, TOR1B, TPCN1, TRABD2B, TRAF3, TRAM2, TRANK1, TRIM44, TRIM66, TRIM9, TTC1, TTLL6, TVP23A, TWIST2, TXLNA, TXLNG, UGT2B10, ULK3, USB1, USP21, USP30, USP9X, VDR, WARS1, WARS2, WASF2, WDR1, WNT7A, XIRP1, XKR4, XRRA1, XXYLT1, YY1AP1, ZBTB11, ZBTB39, ZDHHC3, ZER1, ZFAND5, ZHX3, ZKSCAN2, ZMAT4, ZNF14, ZNF212, ZNF217, ZNF219, ZNF319, ZNF33A, ZNF33B, ZNF410, ZNF609, ZNF737, ZRANB3, ZSCAN2, ZSWIM5
